Source: Rummagene, which extracts columns of genes from supplementary tables. Genes are given as human symbols even where the study used another organism, and not in the table's order.

Genes (22): AGT, CAT, DOCK11, FBN2, FLVCR2, GAA, GCA, GGT1, GLS, GLYAT, GUCY2C, ITGA2B, MPG, PCYT1A, QPCT, SERPINA1, SFXN1, TAT, TBX1, TGM2, TSHZ1, UGT8
Column: mmc6.xlsx-Table_S5-Unnamed_6
Caption: tRNAs with tRNAscan-SE (Chan and Lowe, 2019). Lak phages encode 24 to 56 tRNAs (**Table S5**)  Table S5. The tRNAs identified in the scaffolds of each high-quality Lak genome, related to Figure 4The supressor tRNAs are highlighted (TTA supressor tRNA in blue, and CTA supressor tRNA in orange)

Paper: PMC8346664
